Source: Rummagene, which extracts columns of genes from supplementary tables. Genes are given as human symbols even where the study used another organism, and not in the table's order.

Genes (15): ACTB BMPR1A BMPR2 EGFR FGFR1 FGFR2 FGFR3 IGF1R IGF2R KDR PDGFRA PDGFRB RPL13A TGFBR1 TGFBR2
Column: Table1.DOCX-0-Gene
Caption: FGFR1, FGFR2, FGFR3, IGF1R, IGF2R, KDR, PDGFRA, PDGFRB, TGFBR1, TGFBR2, and TGFBR3 (Supplementary Table **S1**)  Click here for additional data file

Paper: PMC5065953
